Paper: PMC4057087
Gene lists read by software from the paper's tables and supplementary files (Rummagene). Names were converted to human gene symbols, whatever the organism studied; row order is not kept.

Column: pone.0098199.s001.docx-3-Gene
Caption: of co-morbidity of MDD and ND. (Phenotype correlations are presented in Table S1 in **File S1**)  Figure S1 and Tables S1–S4. Figure S1. A) DRD3 gene structure, B) genotyped SNPs, C) D' in the HapMap CEPH data (NCBI Build 36), D) r2 in the HapMap CEPH data, E) D' in the study sample (non-related individuals; one per family), F) r2 in the study sample. Table S1. Correlations between the included phenotypes. Correlations were computed by polychoric (tetrachoric and point biserial) and spearman correlation. Number of individuals varies from 1326 to 1428 depending on presence of missing values. Table S2. Marker quality controls. Table S3. Association analysis results (p-values) for all dopamine receptor genes. The study-specific P-value threshold for significant and suggestive association is 0.00042 and 0.0014, respectively. Table S4. a. The association of rs2399496, rs3732790 and rs2134655 with nicotine dependence (ND) and Major Depressive Disorder (MDD) in the Australian NAG-OZALC sample. Age, sex, and principal components (for population stratification) were used as covariates. All results are based on recessive models. b. The associations of rs2399496, rs3732790 and rs2134655 with nicotine dependence (ND) and Major Depressive Disorder (MDD) in the NTR-NESDA sample. Age, sex, and principal components (for population stratification) were used as covariates. All results are based on recessive models. c. The associations of rs2399496, rs3732790 and rs2134655 with nicotine dependence (ND) and Major Depressive Disorder (MDD) in the FT12 sample. Age and sex were used as covariates. All results are based on recessive models. d. The associations of rs2399496, rs3732790 and rs2134655 with nicotine dependence (ND1) and Major Depressive Disorder (MDD) in the T2000 sample. Age and sex were used as covariates. All results are based on recessive models.(DOCX)  Click here for additional data file
Genes (5): DRD1, DRD2, DRD3, DRD4, DRD5
